Paper: PMC7532401
Gene lists read by software from the paper's tables and supplementary files (Rummagene). Names were converted to human gene symbols, whatever the organism studied; row order is not kept.

Column: JO2020-7353874.nxml--Gene_symbol
Caption: the diagnosis of malignant glioma and the evaluation of prognosis after surgery [48]. In **Table 3**  Introduction and summary of eight genes constructing the prognostic modelGPR87HMMRHK1JMJD8EXT2STC1STC2KIF2A
Genes (8): EXT2 GPR87 HK1 HMMR JMJD8 KIF2A STC1 STC2
